Paper: PMC12383745
Gene lists read by software from the paper's tables and supplementary files (Rummagene). Names were converted to human gene symbols, whatever the organism studied; row order is not kept.

Column: biomedicines-13-01935.nxml-Table_1-Genes
Genes (11): COMT, CYP2B6, CYP2C19, CYP2C8, CYP2C9, CYP2D6, GABRA1, HTR2A, OPRM1, SLC6A4, SLC7A5
